Paper: PMC11167151 (part 3 of 3)
Gene lists read by software from the paper's tables and supplementary files (Rummagene). Names were converted to human gene symbols, whatever the organism studied; row order is not kept.

Column: MCO2-5-e588-s001.xlsx-S31-DEGs_in_validation_cohort-Unnamed_1
Genes (996): AADAT, AAGAB, AAMDC, AASS, ABCA3, ABCA6, ABCB11, ABCB4, ABCC2, ABCC5, ABHD10, ABHD14B, ABHD15, ABRACL, ABTB3, ACAD10, ACAD11, ACADL, ACADSB, ACAT1, ACBD3, ACMSD, ACOX2, ACSF2, ACSL6, ACSM1, ACSM2A, ACSM2B, ACSM3, ACSM5, ACY3, ADAMTS3, ADAMTSL5, ADGRA3, ADH4, ADH6, ADHFE1, ADM2, ADORA2A, AFM, AGMO, AJUBA, AKAP17A, AKR1C4, AKR1D1, AKR7A3, AKTIP, ALAS1, ALB, ALDH18A1, ALDH1A1, ALDH1L1, ALDH2, ALDH5A1, ALDH6A1, ALDH7A1, ALDH9A1, ALG2, AMBP, AMT, AMY2B, ANGPTL8, ANKRD12, ANO1, ANO5, ANXA5, AP3D1, AP3M2, AP4S1, APBA1, APOA1, APOA4, APOC1, APOC3, APOC4, APOM, APP, ARCN1, ARF1, ARF4, ARF6, ARFGAP2, ARFGEF3, ARG1, ARHGEF12, ARHGEF16, ARL10, ARMCX3, ARMCX6, ARSL, ART4, ASB13, ASCC3, ASL, ASMTL, ASPDH, ASS1, ATAT1, ATF5, ATG7, ATL3, ATP1A1, ATP2B4, B3GALT9, B3GAT1, B3GNT9, BAIAP3, BBOX1, BCAR1, BCKDHB, BCL2L13, BEX3, BHMT, BHMT2, BLMH, BLOC1S1, BMAL2, BPHL, BTBD10, C17orf100, C19orf25, C1orf115, C1orf198, C1orf21, C1orf53, C3orf62, C4BPB, C9orf40, CA13, CA14, CA2, CACNA1D, CACNB4, CACUL1, CALCA, CALHM2, CALHM6, CALML4, CALR, CALU, CAMK1D, CAMKK2, CANX, CARMIL3, CAT, CCDC150, CCDC159, CCDC50, CCDC91, CCL16, CCL20, CCNB1IP1, CCS, CCT5, CD151, CD24, CD4, CD40LG, CD59, CDC42BPA, CDC42EP1, CDC50B, CDC6, CDH23, CDK13, CDK18, CDK2AP1, CDK2AP2, CDK5RAP2, CDK5RAP3, CEBPG, CEP104, CEP112, CEP19, CEP78, CERS2, CES4A, CFAP20DC, CFAP97, CFP, CGGBP1, CGREF1, CHN2, CIRBP, CISD2, CKAP4, CLCN5, CLDN14, CLDN2, CLGN, CLIP2, CLNS1A, CLYBL, CMBL, CMPK1, CNGA1, CNOT3, COL26A1, COPB2, COPG1, COQ3, COQ4, COQ8A, COX18, CPN1, CREB3, CREB3L3, CRK, CRP, CRY2, CRYL1, CTNNA3, CTNNBIP1, CTNS, CTSD, CTSO, CUX2, CXCL13, CYB5R3, CYGB, CYLD, CYP17A1, CYP1A2, CYP1B1, CYP21A2, CYP2A6, CYP2B6, CYP2C8, CYP2C9, CYP39A1, CYP3A4, CYP3A43, CYP4A11, CYP4F12, CYP4F2, CYP4F3, CYP4X1, CYP7B1, DAAM2, DCAF11, DCXR, DDC, DECR1, DENND2D, DERL1, DESI1, DGKG, DGLUCY, DHRS1, DHRS12, DHRS13, DHRS4, DHRS4L2, DHTKD1, DHX58, DIXDC1, DMAC2L, DMGDH, DNAH1, DNAJB11, DNAJC19, DNAJC3, DOCK6, DPAGT1, DRAM1, DSG1, DUSP23, DUSP3, E2F5, EAPP, EBPL, ECHDC2, ECI2, ECT2, EDEM3, EEF1E1, EFNA2, EIF2AK3, EIF3F, EIF4G3, ELK4, ELOVL1, ELP1, ELP2, EMP2, ENOPH1, ENTPD6, ENTPD7, ENTREP3, EPB41L4B, EPDR1, EPHB3, EPHB4, ERGIC1, ERMARD, ERP44, ERRFI1, ETHE1, ETNK1, ETNK2, F12, FABP4, FAM107A, FAM114A1, FAM135A, FAM149A, FAM222A, FAM229B, FARP1, FAXDC2, FBLN7, FBXO21, FBXO25, FBXO4, FBXO44, FBXO7, FCGRT, FETUB, FGF21, FICD, FIGNL1, FKBP11, FKBP5, FLOT1, FMO3, FMO5, FNBP1L, FNDC3B, FOLH1, FOXO1, FOXO3, FSD1L, FTCD, FTCDNL1, FURIN, FXYD1, FZD3, G0S2, GALNT2, GAMT, GAS2L3, GATM, GBE1, GCDH, GCLC, GCLM, GDE1, GFPT1, GGT1, GIPC2, GK, GLA, GLOD5, GLS2, GLUL, GLYAT, GLYCTK, GMPR, GNB5, GNE, GNG7, GNMT, GOLGA5, GOLM1, GOLM2, GOLPH3, GOLT1B, GORAB, GPLD1, GPR153, GPR174, GPRIN1, GPT, GPX4, GRAMD1A, GRAMD1C, GRHL1, GRHPR, GSKIP, GSPT1, GSTA1, GSTA4, GSTK1, GSTM4, GSTO1, GSTZ1, GTF2H5, GUSB, GYS2, H1-0, H2BC4, H3-3B, HAAO, HAO1, HAO2, HARS2, HAUS4, HDAC6, HDAC8, HDLBP, HDX, HEPACAM, HEPN1, HGFAC, HIF1A, HINT3, HJV, HLF, HM13, HMGCS2, HMGN2, HOGA1, HOMER2, HORMAD2, HPD, HPRT1, HPS5, HSD11B1, HSD17B10, HSD17B11, HSD17B8, HSDL1, HSP90B1, HSPA13, HSPA5, HTRA1, HYAL1, HYOU1, IARS1, IDNK, IDO2, IFI35, IFIT3, IFITM2, IFITM3, IGFBP2, IGFBP4, IGSF9, IKBIP, IL27, IL32, IL6R, INHBA, INHBE, INSIG1, INTS6, IRS1, ITGA1, ITGA5, ITGAV, ITGB1, ITPKA, ITPRIPL2, IVD, IYD, IZUMO4, KCNK3, KCNK5, KCNMA1, KCNMB3, KCTD13, KCTD18, KDELR2, KDELR3, KIAA1191, KIFC3, KLC2, KLC4, KLF13, KLF9, KLHDC9, KLHL25, KLHL29, KLHL5, KMO, KPNA4, KREMEN1, KYAT3, LARP6, LBP, LDHA, LDHD, LDLRAD4, LEMD2, LETMD1, LGSN, LHPP, LIAS, LIMA1, LIME1, LMAN1, LPA, LPCAT3, LPGAT1, LRG1, LRIG3, LRRC59, LRRC75B, LTAP1, LTBR, LYRM9, LYSMD3, LYSMD4, MAML3, MAN1A1, MAN1C1, MAN2A2, MANF, MAOA, MAP1LC3A, MAP4K4, MAPRE3, MAT1A, MAT2B, MCCC2, MCEE, MCEMP1, MCRIP1, MDH2, MDP1, MEST, MEX3A, MEX3C, MFSD6, MGMT, MID2, MINPP1, MLH3, MLLT3, MMD, MME, MMP24OS, MOB3B, MORN4, MPC1, MPV17L2, MPZL1, MR1, MRTFB, MSN, MT1E, MT1M, MT1X, MTCL1, MTHFD1L, MTRR, MTSS2, MYCL, MYL5, MYLK, MYO16, MYO1E, N4BP2L1, NAA20, NAT9, NBPF14, NCKAP5, NDNF, NDUFA10, NEB, NECAB2, NEK3, NEU1, NEU3, NFKBIB, NHERF1, NIPA1, NIPSNAP3A, NIT1, NIT2, NLRX1, NOMO1, NOP53, NOTCH2NLA, NOTCH2NLC, NPC1, NPHP4, NPIPB13, NPTX2, NR1H4, NR1I2, NR1I3, NRDC, NSD2, NSMCE4A, NSUN7, NT5DC1, NUBPL, NUCB1, NUDT16, NUDT6, NUP62, NUPR1, NUTM2D, OGDHL, OPLAH, OSGIN2, OSMR, OTC, OXER1, OXNAD1, P4HB, PACC1, PACSIN2, PAK4, PAPOLA, PAPSS1, PATZ1, PCBD2, PCBP1, PCCB, PCGF2, PCK2, PCTP, PDCD1LG2, PDE7B, PDGFC, PDIA3, PDIA4, PDK4, PDLIM2, PECR, PER1, PFKFB1, PGAP3, PGK1, PGLYRP2, PHLPP1, PIGB, PIK3AP1, PIK3IP1, PITPNM3, PKHD1, PLA2G12B, PLA2G2A, PLBD2, PLEKHA8, PLG, PLGRKT, PLIN2, PLOD1, PLOD2, PLOD3, PLP2, PLPPR2, PLS3, PMEL, PNPLA7, POFUT2, POLR2J2, POLR3C, POLR3GL, PON2, PON3, PORCN, PPIB, PPIL1, PPP1R1C, PPP6R2, PRAF2, PRAP1, PRDX6, PREB, PREPL, PRKAA2, PRKAB2, PRKCE, PROC, PRR15L, PRRC1, PSD3, PSD4, PTGFR, PTGFRN, PTGR3, PTK2B, PTPN9, PWWP3A, PXDC1, PXK, PXMP2, PYCR1, QDPR, RAB12, RAB15, RAB1A, RAB27A, RAB29, RAB4A, RAB6A, RABAC1, RABL2A, RAF1, RALBP1, RANBP10, RAP1GAP, RAP2A, RASD1, RASGEF1B, RASGRP3, RASL10B, RBCK1, RBM19, RCL1, RDH5, REPS1, RESF1, REX1BD, RHOB, RIMS3, RMDN1, RNF125, RPN1, RPS29, RTN3, RTN4, RTN4RL2, RUFY1, SACK1F, SACK1G, SANBR, SARDH, SASS6, SCG5, SCRN2, SCUBE1, SEC14L2, SEC14L3, SEC16B, SEC23A, SEC24A, SEC24D, SEC31A, SEC61A1, SEL1L, SELENBP1, SELENOO, SEMA4G, SEMA6C, SEPTIN4, SERINC2, SERPINA10, SERPINA4, SERPINC1, SERPIND1, SESN1, SFXN2, SGTB, SH3RF2, SHC1, SHROOM3, SIRT2, SIRT3, SKAP1, SLC10A1, SLC12A4, SLC12A8, SLC15A1, SLC15A2, SLC16A2, SLC16A4, SLC1A4, SLC20A2, SLC22A1, SLC23A1, SLC24A1, SLC25A1, SLC25A15, SLC25A16, SLC25A19, SLC26A1, SLC26A2, SLC27A3, SLC27A5, SLC29A4, SLC2A13, SLC2A9, SLC30A7, SLC33A1, SLC35C1, SLC37A4, SLC38A1, SLC38A12, SLC38A3, SLC39A1, SLC39A14, SLC39A5, SLC39A7, SLC41A1, SLC43A3, SLC4A2, SLC5A3, SLC5A6, SLC5A9, SLC67A2, SLC6A13, SLC6A9, SLC7A6, SLC7A9, SLCO2B1, SMAD1, SMAD3, SMAP2, SMARCA5, SMARCD2, SMC4, SMCO3, SMG5, SMIM14, SMIM19, SNAI2, SNAPC3, SND1, SNX16, SOAT2, SOCS4, SOD1, SORD, SOX4, SPATA20, SPECC1L, SPINK1, SPP1, SPP2, SPRYD3, SPTBN1, SRPRB, ST3GAL1, ST3GAL3, ST6GAL1, ST6GALNAC6, STAU1, STEAP1, STK17A, STK38, STT3A, STT3B, STXBP1, SUCO, SUGCT, SUGP2, SULT1A1, SULT1A2, SURF4, SUSD3, SUSD4, SYNE2, SYNJ2, SYPL2, TAGLN2, TANC2, TAT, TATDN3, TBC1D2B, TCAF2, TCN2, TCP1, TCP10L, TCTN1, TDO2, TEAD2, TEAD4, TEF, TF, TFDP2, TFG, TFIP11, TGFBR3L, TGM2, THAP1, THAP2, THY1, TIMP3, TKFC, TLCD4-RWDD3, TLR5, TM4SF4, TM4SF5, TM7SF2, TM7SF3, TM9SF3, TMED5, TMEM100, TMEM123, TMEM138, TMEM143, TMEM14A, TMEM14B, TMEM150C, TMEM154, TMEM184B, TMEM205, TMEM238L, TMEM250, TMEM254, TMEM256, TMEM263, TMEM33, TMEM74, TMEM86B, TMEM87B, TMPRSS6, TMT1A, TMTC2, TNFSF10, TNFSF4, TNS2, TOB1, TOB2, TOMM20, TOMM40L, TOMM7, TOR1AIP1, TOR1B, TP53BP1, TPCN2, TPD52, TPST2, TRABD2B, TRIM31, TRIM36, TRIM47, TRIM8, TRIP10, TRNT1, TRO, TRPM8, TSKU, TSTD1, TTC36, TTPAL, TTR, TUBE1, TUT1, TWSG1, TXNDC11, TXNDC5, UBA6, UBE2E3, UBE2S, UFM1, UGT1A4, UGT1A9, UGT2B10, UGT2B11, UPB1, UPP2, UROC1, USB1, USH2A, USP18, USP30, VAMP3, VAMP5, VASP, VCAM1, VCAN, VIPR1, VLDLR, VSIG10, VSTM4, VWA1, WASF1, WDR1, WDR70, WNT5B, XK, XPNPEP3, XPOT, YAP1, YIF1B, YIPF1, YIPF6, YY2, ZBED1, ZBED3, ZBTB12, ZBTB38, ZC4H2, ZDHHC2, ZFAND5, ZFP1, ZFP37, ZFPM1, ZFR, ZHX3, ZNF134, ZNF143, ZNF18, ZNF248, ZNF286A, ZNF318, ZNF354A, ZNF362, ZNF486, ZSCAN32
